Gene lists read by software from the paper's tables and supplementary files (Rummagene). Names were converted to human gene symbols, whatever the organism studied; row order is not kept.

Genes (22): ABCC8 ADIPOQ ADRB3 CAPN10 FOXC2 GCK HFE HNF1A HNF4A IGF2 IGF2BP2 INS INSR IRS1 KCNJ11 MBL2 MT-ND1 PPARG PPARGC1A SERPINE1 SLC2A1 TCF7L2
Column: WJD-8-489.nxml--Gene
Caption: insulin receptors, insulin resistance and energy metabolism, human leukocyte antigen (HLA) and others (Table **4**)  Genetic variants studied in relation to gestational diabetes mellitusGenes related to insulin secretionABCC8KCNJ11UCP-2MT-ND1TCF7L2GCKHNF4AHNF1AGenes of insulin and insulin receptorsINSINSRIGF2IGF2BP2IRS1Genes of insulin resistancePPARGPPARGC1AADRB3SLC2A1ADIPOQFOXC2HLA genesHLAOther genesCAPN10HFEMBL2SERPINE1

Paper: PMC5740094
